Paper: PMC10803816
Gene lists read by software from the paper's tables and supplementary files (Rummagene). Names were converted to human gene symbols, whatever the organism studied; row order is not kept.

Column: 41467_2024_44960_MOESM4_ESM.xlsx-Figure_S8-Unnamed_0; 41467_2024_44960_MOESM4_ESM.xlsx-Figure_S8-Unnamed_8
Genes (14): ATF2, CDKN1A, DNAJC15, IFI16, IFI44, IFIT2, ISG20, MN1, OAS1, OAS2, PDE2A, SFRP1, TLR4, TRIM8
